Paper: PMC9132216
Gene lists read by software from the paper's tables and supplementary files (Rummagene). Names were converted to human gene symbols, whatever the organism studied; row order is not kept.

Column: Data_Sheet_2.docx-0-Fragments
Caption: covering the YFV genome (each fragment was amplified separately, 11 PCR reactions by sample; **Supplementary Table 1**)  Click here for additional data file
Genes (9): ATP5PF, F10, F11, F2, F3, F5, F7, F8, F9
